Paper: PMC8789658
Gene lists read by software from the paper's tables and supplementary files (Rummagene). Names were converted to human gene symbols, whatever the organism studied; row order is not kept.

Column: fimmu-12-722349.nxml--Gene_name
Caption: qPCR master mix (Applied Biosystems, Foster City, CA, USA) with specific primers, listed in **Table 2**  Primers used for qPCR analysis in this studyCCL2/MCP-1CXCL10CXCL11RPLPOHPRT1MMP9MMP2CLUSNX1SNX2LAMP1TLR4TREM1MMP14NOX2
Genes (13): CLU, CXCL10, CXCL11, CYBB, HPRT1, LAMP1, MMP14, MMP2, MMP9, SNX1, SNX2, TLR4, TREM1
